Paper: PMC4016180
Source: Rummagene, which extracts columns of genes from supplementary tables. Genes are given as human symbols even where the study used another organism, and not in the table's order.

Column: v1.xml-Table_6-Gene_Region
Genes (26): XRCC1 NBN POLD1 ERCC5 ERCC4 RAD52 POLB DCLRE1C RAD50 XRCC4 XRCC3 PARP1 LIG3 NEIL1 LIG1 OGG1 XRCC5 MRE11 XRCC2 PRKDC XPA XPC LIG4 XRCC6 APEX1 RAD51
